Source: Rummagene, which extracts columns of genes from supplementary tables. Genes are given as human symbols even where the study used another organism, and not in the table's order.

Genes (8): APOBEC3A, CCL4L2, CYB5R4, EDEM2, GNMT, SPDYE10, TAS2R43, TOMM7
Column: 12859_2026_6617_MOESM6_ESM.xlsx-H_sapiens-Ensembl_GeneID

Paper: PMC13799003
